Paper: PMC8497647
Gene lists read by software from the paper's tables and supplementary files (Rummagene). Names were converted to human gene symbols, whatever the organism studied; row order is not kept.

Column: v1.xml-Table_2-Analyte
Genes (13): C2 C3 C4A C5 CCL2 CCL4 CCL5 CRP IL4 IL6 IL6R MBL2 VEGFA
